Paper: PMC12152661
Gene lists read by software from the paper's tables and supplementary files (Rummagene). Names were converted to human gene symbols, whatever the organism studied; row order is not kept.

Column: main.nxml-Table_1-Olfactory_Receptor
Genes (5): OR5D18 OR10G4 OR51E1 OR5K1 OR2AG2
